Paper: PMC3997360
Gene lists read by software from the paper's tables and supplementary files (Rummagene). Names were converted to human gene symbols, whatever the organism studied; row order is not kept.

Column: pone.0095124.s002.docx-0-Table_S2_Detection_of_select_primitive_and_differentiation_genes_on_Affymetrix_GeneChip_microarrays_1
Caption: ‘Present’ call. (iii) The other tested genes had a variable representation on the arrays (**Table S2**)  (1) In those instances when a gene was represented by several probe sets on the array, we calculated the median signal value for each probe set over all of the arrays and retained the sets that had the highest value. (2) Presence Score was calculated as percentage from all 274 arrays, using MAS5 algorithm (Affymetrix Expression Console). The following GEO datasets were used to generate these data: GSE8507, GSE10041, GSE11761, GSE14642, GSE19743, GSE21942, GSE27034, and GSE46480 (3) Percentages in this column are calculated only from the arrays used in this study [1]. Reference: 1 Li L, Li M, Sun C, Francisco L, Chakraborty S, et al. (2011) Altered hematopoietic cell gene expression precedes development of therapy-related myelodysplasia/acute myeloid leukemia and identifies patients at risk. Cancer Cell 20: 591–605. (GSE23025).(DOCX)  Click here for additional data file
Genes (47): ABCG2, ACTA2, ADIPOQ, ALB, ALDH1A1, ALPL, B2M, BGLAP, CAV3, CD14, CD34, CD3E, CD68, CDH5, CNN1, COL1A1, CX3CR1, CXCR4, ENO2, FSHR, GAPDH, GATA4, ITGAM, KDR, KIT, KRT14, MAP2, MKI67, MPO, MYH6, NANOG, NES, NKX2-5, NOS3, NOTCH4, NT5E, OLR1, PECAM1, POU5F1, PROM1, PTPRC, RPL13A, SFTPB, ST3GAL2, TEK, THY1, VWF
